Paper: PMC4055781
Source: Rummagene, which extracts columns of genes from supplementary tables. Genes are given as human symbols even where the study used another organism, and not in the table's order.

Column: v1.xml-Table_I-Geneproduct_bycloning
Genes (8): CCDC146, DRC1, DRC4, DRC5, NDP, RSPH3, RSPH6A, SPAG17
